Gene lists read by software from the paper's tables and supplementary files (Rummagene). Names were converted to human gene symbols, whatever the organism studied; row order is not kept.

Genes (9): CCL11, CCL2, CCL7, CCL8, IL1A, IL1B, IL4, IL6, TNF
Column: 43587_2025_902_MOESM4_ESM.xlsx-Cytokine_Array_Candidates-Cytokines_enriched_in_every_aged_mice_n_4; 43587_2025_902_MOESM4_ESM.xlsx-Luminex_Validation_Data-Analyte

Paper: PMC12350153
